Paper: PMC10363146 (part 9 of 27)
Source: Rummagene, which extracts columns of genes from supplementary tables. Genes are given as human symbols even where the study used another organism, and not in the table's order.

Column: 41598_2023_38681_MOESM1_ESM.pdf-375-FAM22F
Caption: statistically significant increase of Myc in normal compared to tumour tissue (Supplementary file, Fig. **S1**)  Supplementary Information
Genes (24): AJUBA ATCAY C11orf21 CEACAM19 CELF6 CFAP57 CHTOP FZD10 GPR85 HLA-DQA1 KCNJ13 LRRC4C LSM14A NEU4 NFKBIZ OR51A7 PPP1R15B RUNX2 SRSF10 SRSF11 STC2 TAS2R4 XBP1 ZNF732

Column: 41598_2023_38681_MOESM1_ESM.pdf-375-FAM45B
Caption: statistically significant increase of Myc in normal compared to tumour tissue (Supplementary file, Fig. **S1**)  Supplementary Information
Genes (24): ACSL1 ADAMTS14 AGO3 AKAP13 CAMSAP1 CLEC2D FLT3 HEY1 HSPA6 IGSF9 KCNK9 MSI1 NOP14 NPTX2 NUTM2G OR51S1 PAEP REEP3 SEC24D SERINC2 SGCB SGIP1 SLC9C1 THAP9

Column: 41598_2023_38681_MOESM1_ESM.pdf-375-FBXO25
Caption: statistically significant increase of Myc in normal compared to tumour tissue (Supplementary file, Fig. **S1**)  Supplementary Information
Genes (23): ACBD3 ALPK3 ANKRD27 CCDC39 CCN1 CHORDC1 CLMB FNBP4 KIR2DL1 KRT80 PCDHGA12 PCDHGB1 PCDHGC4 PISD PLEKHS1 RIPK2 RTN3 SERINC4 SMCO3 SRSF7 STIP1 TSTD2 TTPA

Column: 41598_2023_38681_MOESM1_ESM.pdf-375-FLVCR1
Caption: statistically significant increase of Myc in normal compared to tumour tissue (Supplementary file, Fig. **S1**)  Supplementary Information
Genes (22): ANOS1 CCDC117 CCL20 CD180 CD22 CITED4 CLEC18A GCKR HINFP KLRB1 KNL1 MSANTD2 PCDHGA6 PPM1N PYHIN1 RANBP1 SERPINA3 SLC38A5 SLC4A7 SLC8A3 TACC1 UBASH3B

Column: 41598_2023_38681_MOESM1_ESM.pdf-375-LILRA4
Caption: statistically significant increase of Myc in normal compared to tumour tissue (Supplementary file, Fig. **S1**)  Supplementary Information
Genes (23): BEAN1 C2CD4A C4orf33 CD244 CD247 CDK17 HSBP1 KDELR3 MEI1 MFHAS1 NAV3 PHYHIPL PITX3 PLPP5 RBM5 SAMD3 SH2D1A SOX7 STC1 TARDBP UBD YPEL4 ZNF557

Column: 41598_2023_38681_MOESM1_ESM.pdf-375-LOC100272228
Caption: statistically significant increase of Myc in normal compared to tumour tissue (Supplementary file, Fig. **S1**)  Supplementary Information
Genes (20): C5orf58 CATSPERQ CD6 ECE1 ETV6 FAM120AOS MIER1 NAALADL2 NRBP2 P2RY10 PRF1 RAB33B RFTN2 TF TM4SF20 TRA2B TRANK1 ZNF326 ZNF526 ZNF706

Column: 41598_2023_38681_MOESM1_ESM.pdf-375-JKH37681
Caption: statistically significant increase of Myc in normal compared to tumour tissue (Supplementary file, Fig. **S1**)  Supplementary Information
Genes (20): CHD7 DNAJC5B FAM114A2 GDF3 GOLGA6B ITGB6 MMP2 NANOG NRG1 OR1J1 PDZRN3 PHACTR4 PRPF39 RND3 SP140 TIA1 TMEFF2 UBAP1 UBE2R2 ZNF841

Column: 41598_2023_38681_MOESM1_ESM.pdf-375-POLR3D
Caption: statistically significant increase of Myc in normal compared to tumour tissue (Supplementary file, Fig. **S1**)  Supplementary Information
Genes (22): AIMP1 CLDN9 CNTN6 FAM13C FFAR3 KDELR2 KIF21B MS4A14 POLD3 PTDSS1 RBM20 S100PBP SIRAL2 SLC17A9 SLC75A1 SPRY1 TCAF2 TDRD1 UGT3A2 VBP1 ZNF805 ZSCAN22

Column: 41598_2023_38681_MOESM1_ESM.pdf-375-PVRIG
Caption: statistically significant increase of Myc in normal compared to tumour tissue (Supplementary file, Fig. **S1**)  Supplementary Information
Genes (23): AMER2 CD80 CGB8 CIMIP6 COL23A1 FAM228A FANCC GBP5 HAUS3 INO80 LPAR4 MASP2 MRRF NKX3-1 OR1J2 SCD TAS2R14 TLE4 TMEM151B TNFRSF10B TRIM66 YARS1 ZNF7

Column: 41598_2023_38681_MOESM1_ESM.pdf-375-RGS1
Caption: statistically significant increase of Myc in normal compared to tumour tissue (Supplementary file, Fig. **S1**)  Supplementary Information
Genes (22): AOC2 CAVIN4 CDK20 CFAP44 DNM1 FCRL6 GLP2R GPA33 HIVEP1 HMX3 HOXD13 INTS4 IRGM ISYNA1 LY6H NCR1 PAXBP1 SIGLEC8 TMTC2 UNC5A UNC79 ZNF789

Column: 41598_2023_38681_MOESM1_ESM.pdf-376-Unnamed_0
Caption: statistically significant increase of Myc in normal compared to tumour tissue (Supplementary file, Fig. **S1**)  Supplementary Information
Genes (9): ATP2A1 CFAP96 IGFBP2 MYF6 NIPAL4 PCDHGA11 PSD3 SF1 SGPL1

Column: 41598_2023_38681_MOESM1_ESM.pdf-376-TJP1
Caption: statistically significant increase of Myc in normal compared to tumour tissue (Supplementary file, Fig. **S1**)  Supplementary Information
Genes (23): ANKRD49 BMP2 CFAP54 CST1 CXCL9 DUSP4 HOXB2 JPH3 NFAT5 NPFFR2 POLR1G PTGDR RBM18 RGS3 SCN11A SIAH1 SLC1A5 SLC4A10 SPARCL1 TNFRSF9 TRA2A TSPAN19 ZBTB49

Column: 41598_2023_38681_MOESM1_ESM.pdf-376-UBE2Q2P1
Caption: statistically significant increase of Myc in normal compared to tumour tissue (Supplementary file, Fig. **S1**)  Supplementary Information
Genes (25): AGER AOX1 ATP6V1G1 C11orf58 CASP7 DYNC1LI2 ETV1 GARNL3 GOLGA2 GSG1L H1-3 KCND1 LGALS7B MC1R RCN1 SAE1 SLC25A37 SLC28A1 SLC7A5 TEAD4 TIGIT TTC9C VAMP1 ZDHHC19 ZNF235

Column: 41598_2023_38681_MOESM1_ESM.pdf-376-DNAH6
Caption: statistically significant increase of Myc in normal compared to tumour tissue (Supplementary file, Fig. **S1**)  Supplementary Information
Genes (22): APOL6 CBLB COL5A2 CYTL1 DYRK2 GPR174 ICOS IL17REL LDHAL6A LTA NOLC1 PAK3 PKP1 SPATA31G1 STT3A TEAD2 TMEM44 TNK2 TSC1 TSPYL6 UNC5CL YWHAZ

Column: 41598_2023_38681_MOESM1_ESM.pdf-376-OR10AD1
Caption: statistically significant increase of Myc in normal compared to tumour tissue (Supplementary file, Fig. **S1**)  Supplementary Information
Genes (24): ABCC2 C12orf56 C6 CAV1 CDK2 CDKN2B CEP89 DNAJC25 EIF4EBP1 ESR2 FZD6 KLF10 KRT79 LAX1 NAA35 NDST3 RBM7 RNASE10 TGM2 TRPM6 UPF3B ZBTB5 ZNF169 ZNF200

Column: 41598_2023_38681_MOESM1_ESM.pdf-376-GRM4
Caption: statistically significant increase of Myc in normal compared to tumour tissue (Supplementary file, Fig. **S1**)  Supplementary Information
Genes (22): AGAP5 ARRDC3 C20orf204 CD72 CDCA4 CHRNA3 CIMIP2A CTNND1 DRAM1 FDFT1 FPR2 GJB7 GNB1 GOLGA1 LGSN MED17 NIP7 TCIM USP1 USP48 ZNF202 ZNF80

Column: 41598_2023_38681_MOESM1_ESM.pdf-376-C16orf87
Caption: statistically significant increase of Myc in normal compared to tumour tissue (Supplementary file, Fig. **S1**)  Supplementary Information
Genes (24): ACKR1 ARL6IP6 CELF1 CPT1C DIAPH2 DLK2 DNAJC12 DPF1 FSTL1 GPM6A H3C7 ITGB3BP JMJD7-PLA2G4B LBH METTL27 NEK10 PDE7A PGBD4 RBPMS TAS2R5 TRPM8 WDR5B WT1 ZNF22

Column: 41598_2023_38681_MOESM1_ESM.pdf-376-CDH2
Caption: statistically significant increase of Myc in normal compared to tumour tissue (Supplementary file, Fig. **S1**)  Supplementary Information
Genes (21): AHNAK2 DERL3 DSC1 EEF1A2 ELF2 FOCAD FRG1 GPR141 IFNA2 MCHR1 MSL3 NKTR NRN1 PAFAH1B2 PHF8 PRIMPOL SCLT1 ST8SIA1 TDRP ZNF250 ZNF567

Column: 41598_2023_38681_MOESM1_ESM.pdf-376-CTSW
Caption: statistically significant increase of Myc in normal compared to tumour tissue (Supplementary file, Fig. **S1**)  Supplementary Information
Genes (25): ADAMTS9 BIRC2 C2CD4B EBF2 ECEL1 EEIG2 FREY1 IL18 IL2RB IL37 ITLN1 MSMO1 NIBAN2 NONO P2RX5 PARP6 PCDH18 PIK3R6 PRDM8 RHOXF1 ROBO3 SAT1 SZT2 TRPA1 ZNF785

Column: 41598_2023_38681_MOESM1_ESM.pdf-376-FGF14
Caption: statistically significant increase of Myc in normal compared to tumour tissue (Supplementary file, Fig. **S1**)  Supplementary Information
Genes (23): ANKK1 AQP1 ARL4C C1QL4 CARD14 DNAH2 GDPD3 GIPC2 GPR61 GRAPL ISCA1 LNP1 MEGF11 NIPSNAP3B PCDHGC5 PFKFB3 PIWIL4 POU2F3 PRR16 RCE1 RTL3 SURF4 TPBG

Column: 41598_2023_38681_MOESM1_ESM.pdf-376-GZMK
Caption: statistically significant increase of Myc in normal compared to tumour tissue (Supplementary file, Fig. **S1**)  Supplementary Information
Genes (14): ADAM23 CBR4 CDKN2AIP GTF2E2 IL23R LDLR LENG8 PLEKHF2 PRDM10 RPE65 RUNX1 TLL2 TMEM45A ZCCHC12

Column: 41598_2023_38681_MOESM1_ESM.pdf-377-NXF1
Caption: statistically significant increase of Myc in normal compared to tumour tissue (Supplementary file, Fig. **S1**)  Supplementary Information
Genes (22): ADAM2 BASP1 CDK20 DLL4 FBN2 GFOD1 ISYNA1 MARCKSL1 NEU4 NRG1 PABPC1 PENK RASSF2 RBMXL1 SAA4 SEC24D SLC25A52 TARDBP UBE2R2 ZNF557 ZNF586 ZNF705A

Column: 41598_2023_38681_MOESM1_ESM.pdf-377-PCDHGA3
Caption: statistically significant increase of Myc in normal compared to tumour tissue (Supplementary file, Fig. **S1**)  Supplementary Information
Genes (22): ACSL1 CASP3 CEACAM19 CST7 DPYSL3 FNBP4 KCNJ13 MAB21L2 MORC2 NFKB1 PCDHGA12 PDLIM4 POLR3D RINL RNF183 SEC11C SERINC4 TF WNT7B ZNF706 ZNF805 ZSCAN10

Column: 41598_2023_38681_MOESM1_ESM.pdf-377-PKIA
Caption: statistically significant increase of Myc in normal compared to tumour tissue (Supplementary file, Fig. **S1**)  Supplementary Information
Genes (21): AMER2 CDHR1 CLEC18B CLEC2D CLMB KDELR3 NNAT OR1J1 PPP2R2A PTPDC1 PYHIN1 RBM20 RIC1 RMDN3 SERPINA3 SIRAL2 SLCO5A1 TCEA1 TIA1 TREH TVP23A

Column: 41598_2023_38681_MOESM1_ESM.pdf-377-PLK3
Caption: statistically significant increase of Myc in normal compared to tumour tissue (Supplementary file, Fig. **S1**)  Supplementary Information
Genes (22): ADA C4A CCN1 CELF5 CNTN6 FASLG FCGR2C FKBP10 GBP5 GLOD5 IRGM MEX3B MFHAS1 PDXDC1 PSME3IP1 PTP4A3 RDH5 SAA2 SH2D1A SPATC1 SPSB1 TRIM59

Column: 41598_2023_38681_MOESM1_ESM.pdf-377-SIK2
Caption: statistically significant increase of Myc in normal compared to tumour tissue (Supplementary file, Fig. **S1**)  Supplementary Information
Genes (24): ARHGAP31 CFAP44 CH25H CIMIP6 CLCN6 GNL3 HCAR3 HHIPL1 ISLR2 KLRK1 KNL1 MDK MIER1 NUTM2F OR1J2 PLXDC1 PPP1R1A PVRIG RIMS3 STC1 TAS2R4 TTC21A UNC79 VWA5B2

Column: 41598_2023_38681_MOESM1_ESM.pdf-377-SNRNP40
Caption: statistically significant increase of Myc in normal compared to tumour tissue (Supplementary file, Fig. **S1**)  Supplementary Information
Genes (22): AKAP12 ATM CD244 CLDN14 DAPP1 DNAH3 FLT3 GPR183 HLA-DQB1 MGST1 MMP2 NANOG NLGN3 QSOX2 REEP3 RGS1 RRAD SLC75A1 TRA2B XBP1 ZNF691 ZWILCH

Column: 41598_2023_38681_MOESM1_ESM.pdf-377-TLE1
Caption: statistically significant increase of Myc in normal compared to tumour tissue (Supplementary file, Fig. **S1**)  Supplementary Information
Genes (25): ACAT2 ADAM7 ADAMTS7 AOC2 BIRC3 BNIP3L CD6 COL5A1 DDB2 FBXO25 HINFP HPSE IKBKB MRRF MS4A14 MYBPC2 PATL1 RTN3 RUNX2 SLAMF7 SLC17A3 SPACA6 SPPL2A SRSF11 UBAP1

Column: 41598_2023_38681_MOESM1_ESM.pdf-377-TMEM39A
Caption: statistically significant increase of Myc in normal compared to tumour tissue (Supplementary file, Fig. **S1**)  Supplementary Information
Genes (25): ACO1 ALPK3 ARF4 C4orf46 CAVIN4 CELF6 CHTOP CYP4A22 DNAJC5B DSC2 FFAR3 FLVCR1 GGH HOATZ HSBP1 LRP5 NKX3-1 PDGFRL PRRT2 PUM3 SERINC2 SGIP1 SLC4A7 TESK2 VBP1

Column: 41598_2023_38681_MOESM1_ESM.pdf-377-TRAF2
Caption: statistically significant increase of Myc in normal compared to tumour tissue (Supplementary file, Fig. **S1**)  Supplementary Information
Genes (22): AGO3 AUH C12orf42 CD180 COL15A1 DTX4 FAM228A GPR173 LILRA4 LRRC15 NFKBIZ NSD2 POLE3 SLURP1 SOX7 SPICE1 SRSF7 STIP1 TCAF2 YARS1 ZNF658 ZNF8

Column: 41598_2023_38681_MOESM1_ESM.pdf-377-UBA6
Caption: statistically significant increase of Myc in normal compared to tumour tissue (Supplementary file, Fig. **S1**)  Supplementary Information
Genes (22): ADCY7 C21orf91 CCDC117 CD247 CDC26 CPN1 CWF19L2 GLIPR1 INO80 IRAK2 MAK MMP7 MORF4L1 NPPA NPTX2 NUTM2G PPP1R15B RAB41 SLC7A3 SMC5 TRANK1 ZNF789

Column: 41598_2023_38681_MOESM1_ESM.pdf-378-UBASH3B
Caption: statistically significant increase of Myc in normal compared to tumour tissue (Supplementary file, Fig. **S1**)  Supplementary Information
Genes (21): BCO1 CITED4 COL23A1 CTSW DPF1 DYNC1LI2 GFI1 GMEB1 IMPG1 KLRB1 LRRC4C NAALADL2 PCDHGC4 RANBP1 SLC38A5 SLC8A3 SMCO3 SPRY1 TRA2A ZNF200 ZNF732

Column: 41598_2023_38681_MOESM1_ESM.pdf-378-UBD
Caption: statistically significant increase of Myc in normal compared to tumour tissue (Supplementary file, Fig. **S1**)  Supplementary Information
Genes (23): C5orf58 C9orf40 CPXM1 DNAH1 DYRK2 FGF14 GLE1 HEY1 IFNA2 KLHL6 LDLR NAV3 NIP7 OR51S1 PAXBP1 PDZRN3 PFKFB1 SAMD3 STK3 TM4SF20 UBAP2 UGT2A1 YPEL4

Column: 41598_2023_38681_MOESM1_ESM.pdf-378-VNN_1_00
Caption: statistically significant increase of Myc in normal compared to tumour tissue (Supplementary file, Fig. **S1**)  Supplementary Information
Genes (23): ADAMTS14 ADAMTS9 ARL6IP6 BEAN1 C4orf33 CCIN EBF2 EIF4EBP1 ETV6 GDF3 GPR85 GZMK ITGB6 KLHL29 NFAT5 NRBP2 PLPP5 SETX SKIL TAS2R14 TTPA UHRF2 ZNF326

Column: 41598_2023_38681_MOESM1_ESM.pdf-378-TMEFF2
Caption: statistically significant increase of Myc in normal compared to tumour tissue (Supplementary file, Fig. **S1**)  Supplementary Information
Genes (24): CARS1 CATSPERQ CCRL2 CHMP5 DNAH6 DSC1 FAM114A2 FPR2 GCKR GLP2R GOLGA6B H1-3 HOXB2 IGSF9 ISCA1 KIF21B LRP2BP PPM1N PRPF39 RAB33B RCN1 SLC17A9 UBR5 UGT3A2

Column: 41598_2023_38681_MOESM1_ESM.pdf-378-TDRD1
Caption: statistically significant increase of Myc in normal compared to tumour tissue (Supplementary file, Fig. **S1**)  Supplementary Information
Genes (25): AIMP1 C2CD4B CCDC39 CD80 CFAP57 CGB8 CHD7 CHST1 FAM13C GPM6A GRAPL KCND1 KRT80 LAMC2 MMP11 OR10AD1 PAK3 PITX3 PTDSS1 RBM5 RHOJ RND3 TRIM66 TRPA1 ZNF841

Column: 41598_2023_38681_MOESM1_ESM.pdf-378-LPAR4
Caption: statistically significant increase of Myc in normal compared to tumour tissue (Supplementary file, Fig. **S1**)  Supplementary Information
Genes (23): CARD14 CDKN2B CLEC18A CORO1C DCAF12 DNAH2 GPA33 GPRC5A GRM4 GTF2E2 HAUS3 HMX3 LENG8 LOXL2 NKG7 NOLC1 P2RY10 PAEP RFTN2 S100PBP SCD STT3A ZSCAN22

Column: 41598_2023_38681_MOESM1_ESM.pdf-378-LY6H
Caption: statistically significant increase of Myc in normal compared to tumour tissue (Supplementary file, Fig. **S1**)  Supplementary Information
Genes (20): ACBD3 ADAM19 ADAMTS2 C11orf21 CXCL9 DCLK3 DNM1 FOCAD HIVEP1 INTS4 NIPAL4 OR51A7 PCDHGA6 PCDHGB3 PHACTR4 PPP1R16B SIGLEC8 TLE4 ZBTB5 ZCCHC12

Column: 41598_2023_38681_MOESM1_ESM.pdf-378-ATCAY
Caption: statistically significant increase of Myc in normal compared to tumour tissue (Supplementary file, Fig. **S1**)  Supplementary Information
Genes (23): AJUBA BUD13 CAMSAP1 ENTPD7 FANCC FCAR GOLGA2 HLA-DQA1 HOXD13 ITGB3BP KCNK9 LSM14A MSANTD2 PCDH18 PHYHIPL POLD3 PTPN3 SLC1A5 SLC7A5 STC2 TGM2 TMTC2 ZNF782

Column: 41598_2023_38681_MOESM1_ESM.pdf-378-AKAP13
Caption: statistically significant increase of Myc in normal compared to tumour tissue (Supplementary file, Fig. **S1**)  Supplementary Information
Genes (23): C2CD4A CEBPG CIMIP2A FCRL6 HAPLN3 HDIP1 HSPA6 IL13RA1 MSI1 PAFAH1B2 PFKFB3 PISD PLEKHS1 PRF1 RNF182 RNF19A SLC4A10 TEAD4 THAP9 TMEM151B TNK2 UBA3 WNT1

Column: 41598_2023_38681_MOESM1_ESM.pdf-378-CD22
Caption: statistically significant increase of Myc in normal compared to tumour tissue (Supplementary file, Fig. **S1**)  Supplementary Information
Genes (24): AKAP5 CCL20 CDH2 CHORDC1 CLDN9 ECE1 FZD10 KIR2DL1 LDHAL6A MEI1 NOP14 OR1Q1 PCDHGB1 ROBO3 SLC9C1 SP140 TJP1 TMEM45A TNFAIP6 TSC1 UGCG UNC5A WT1 ZNF7

Column: 41598_2023_38681_MOESM1_ESM.pdf-379-Unnamed_0
Caption: statistically significant increase of Myc in normal compared to tumour tissue (Supplementary file, Fig. **S1**)  Supplementary Information
Genes (8): ARHGAP29 CAV2 DHX33 ESYT2 IL7R LTBP3 PLEKHA6 ROPN1L

Column: 41598_2023_38681_MOESM1_ESM.pdf-379-OR6W1P
Caption: statistically significant increase of Myc in normal compared to tumour tissue (Supplementary file, Fig. **S1**)  Supplementary Information
Genes (24): ADAMTS4 AS3MT BEND4 BIRC2 CBR4 CCDC7 CD70 CYRIB DIAPH3 FDXR IL18 IQCB1 MCPH1 MTF2 NACA NEK10 PLSCR1 RBM7 RGS3 RHOXF1 SCLT1 SSRP1 TRPM8 ZNF436

Column: 41598_2023_38681_MOESM1_ESM.pdf-379-GPR174
Caption: statistically significant increase of Myc in normal compared to tumour tissue (Supplementary file, Fig. **S1**)  Supplementary Information
Genes (25): ARL4C ATP5MC2 CD300E CDC7 DEFA1B DIP2A ERI1 FGFR4 IRS1 JPH3 KLF10 MINK1 NBPF15 NIPSNAP3B NRN1 POLR1G PPHLN1 PRIMPOL RPL13A SAE1 TDRP TEX10 TKT TTC9C ZNF526

Column: 41598_2023_38681_MOESM1_ESM.pdf-379-RNASE10
Caption: statistically significant increase of Myc in normal compared to tumour tissue (Supplementary file, Fig. **S1**)  Supplementary Information
Genes (23): AVPR2 CD96 CHRNA3 CHST6 CNGB1 CST1 CTHRC1 DNAH14 ELAPOR1 FMO3 IL37 KCNH4 LGSN MEDAG NCR1 NLRC3 P2RX5 PPP1R14A PROSER3 RPL22 RUNX1 SLC2A14 UNC5CL

Column: 41598_2023_38681_MOESM1_ESM.pdf-379-AGAP5
Caption: statistically significant increase of Myc in normal compared to tumour tissue (Supplementary file, Fig. **S1**)  Supplementary Information
Genes (24): ACSL5 AGO2 ANKK1 BACH1 BCL11B CASP7 CRIPTO3 CYTL1 DSCAM FAM76B FDFT1 FREY1 GCK LEPR MOXD1 NME2 PCDHGC5 PTP4A1 RPL3 SLC25A37 SPARCL1 VAMP1 YBX3 YWHAZ

Column: 41598_2023_38681_MOESM1_ESM.pdf-379-CPT1C
Caption: statistically significant increase of Myc in normal compared to tumour tissue (Supplementary file, Fig. **S1**)  Supplementary Information
Genes (25): ADGRB1 CDK2 CSRP1 DIAPH2 DNAJC12 DUSP1 DUSP4 FZD6 GPATCH8 GPR61 ICOS IL17REL LBH LIMS1 MRPL2 NPM1 PLEKHF2 PTTG1IP RPL4 SLC2A3 SURF4 TACC1 TSPYL6 VIPR2 ZDHHC19

Column: 41598_2023_38681_MOESM1_ESM.pdf-379-DERL3
Caption: statistically significant increase of Myc in normal compared to tumour tissue (Supplementary file, Fig. **S1**)  Supplementary Information
Genes (23): ADAM23 ANOS1 ATP8B1 BZW2 CAV1 CUTA DRAM1 ECHDC1 ETV1 FCRL3 GNG10 GTSF1L HLA-DRB5 LIMS2 LTA MRPL37 MSL3 NR2C1 PTGDR PUF60 RPS18 TAS2R5 ZNF169

Column: 41598_2023_38681_MOESM1_ESM.pdf-379-KIAA0467
Caption: statistically significant increase of Myc in normal compared to tumour tissue (Supplementary file, Fig. **S1**)  Supplementary Information
Genes (23): ABCC2 AHNAK2 ANKRD49 CDKN2AIP CXCL13 DNAJC25 EEF1G FSTL1 GOLGA1 HNF4G KCNB2 LPIN3 MED17 MRPS5 MSMO1 NONO PRPF38A RABGGTB RBPMS RPS3 TNFRSF10B URI1 ZNF235

Column: 41598_2023_38681_MOESM1_ESM.pdf-379-KRT17
Caption: statistically significant increase of Myc in normal compared to tumour tissue (Supplementary file, Fig. **S1**)  Supplementary Information
Genes (23): ARRDC3 DDX42 EOMES EPB41L3 IFIT5 LRRC34 MAP3K7CL MYLK NKTR NKX2-5 PDE7A PHB2 PIK3R6 PRR16 RIN2 RPS9 SCN11A SET TJP2 TLL2 TPBG TYW2 ZNF202

Column: 41598_2023_38681_MOESM1_ESM.pdf-379-MEGF11
Caption: statistically significant increase of Myc in normal compared to tumour tissue (Supplementary file, Fig. **S1**)  Supplementary Information
Genes (23): ANKRD27 ATP6V1G1 C12orf56 DDX52 DNPH1 ERF GARNL3 H3C7 IKZF5 LTB4R2 MELTF MYO9A NDST3 NPY5R PIAS4 PIWIL4 RIOK1 RPE65 SAT1 SERPINB6 ST8SIA1 ZBTB49 ZNF22

Column: 41598_2023_38681_MOESM1_ESM.pdf-379-PCDHGA11
Caption: statistically significant increase of Myc in normal compared to tumour tissue (Supplementary file, Fig. **S1**)  Supplementary Information
Genes (12): ANKRD2 CLDN6 CXCR4 GJB7 GSG1L IL23R LAX1 RIPK2 SPATA31G1 TCIM TNFRSF9 ZNF250

Column: 41598_2023_38681_MOESM1_ESM.pdf-380-TSPAN2
Caption: statistically significant increase of Myc in normal compared to tumour tissue (Supplementary file, Fig. **S1**)  Supplementary Information
Genes (13): ACTN2 APOC3 CDC42BPA DCTN2 HSPB2 HSPD1 LY6G6F PCID2 PPP2CB RPL41 S100A1 SLC35D2 TMEM14C

Column: 41598_2023_38681_MOESM1_ESM.pdf-380-UBE2CBP
Caption: statistically significant increase of Myc in normal compared to tumour tissue (Supplementary file, Fig. **S1**)  Supplementary Information
Genes (16): AMBP ASMT CRIM1 DNAH5 IFIT2 IL36R MBL2 NKRF PDZK1 RARRES1 RPL7 SIGLEC6 SLC16A6 SMAGP TMEM67 VPS54

Column: 41598_2023_38681_MOESM1_ESM.pdf-380-USP54
Caption: statistically significant increase of Myc in normal compared to tumour tissue (Supplementary file, Fig. **S1**)  Supplementary Information
Genes (15): ACP1 BCAR3 CWC25 IGF2R IPO4 MIXL1 NLN POLRMT RASSF3 RPLP0 SLC44A4 SNAPC1 STPG4 TRNP1 YOD1

Column: 41598_2023_38681_MOESM1_ESM.pdf-380-USPL1
Caption: statistically significant increase of Myc in normal compared to tumour tissue (Supplementary file, Fig. **S1**)  Supplementary Information
Genes (12): ACTA2 BEST3 CACNG6 CYSLTR2 EEF1A1 ITGB3 NPY1R PPWD1 RPL6 RPS12 STEAP2 TRPC4

Column: 41598_2023_38681_MOESM1_ESM.pdf-380-ZNF37B
Caption: statistically significant increase of Myc in normal compared to tumour tissue (Supplementary file, Fig. **S1**)  Supplementary Information
Genes (13): AGBL5 BIRC7 DCTD ETHE1 ITPR3 NSMCE2 PSMB5 RPS16 RPS20 SUPT5H TAGLN3 UACA UGT2B10

Column: 41598_2023_38681_MOESM1_ESM.pdf-380-ZNF584
Caption: statistically significant increase of Myc in normal compared to tumour tissue (Supplementary file, Fig. **S1**)  Supplementary Information
Genes (15): ARSG CPA1 EEF1B2 FBXO22 GPR26 KCNIP3 LRCH1 LRRC73 RNF41 RPS25 RPS26 TAGLN TANK TENT2 VSTM1

Column: 41598_2023_38681_MOESM1_ESM.pdf-380-ZSCAN2
Caption: statistically significant increase of Myc in normal compared to tumour tissue (Supplementary file, Fig. **S1**)  Supplementary Information
Genes (15): CTSG EIF3H FAM204A FCHO2 GPR15LG KDELR1 NEDD1 PAX8 RPL10A RPS29 RPS3A SPATA6L TARS2 TBCA ZPR1

Column: 41598_2023_38681_MOESM1_ESM.pdf-380-C20orf200
Caption: statistically significant increase of Myc in normal compared to tumour tissue (Supplementary file, Fig. **S1**)  Supplementary Information
Genes (14): AAMP CDC42EP4 FHOD3 GNPAT GYPA MCAM NEK3 PCBD1 RPS2 SEC14L1 SPRYD7 TATDN1 TGDS ZSCAN12

Column: 41598_2023_38681_MOESM1_ESM.pdf-380-LOC90586
Caption: statistically significant increase of Myc in normal compared to tumour tissue (Supplementary file, Fig. **S1**)  Supplementary Information
Genes (15): ABCB1 BLOC1S6 C19orf33 CDKN2A GALNT9 HIF3A KCNQ2 MLLT10 NSMCE4A RPL18A RPS4X SIK1 TBX18 TGOLN2 ZNG1E

Column: 41598_2023_38681_MOESM1_ESM.pdf-380-ADH1A
Caption: statistically significant increase of Myc in normal compared to tumour tissue (Supplementary file, Fig. **S1**)  Supplementary Information
Genes (13): ACER2 CNN1 HIPK4 KCTD4 NOP53 PCBP2 PODXL2 RPL37A RPS5 SLA2 TGFBR2 UTP23 UTP25

Column: 41598_2023_38681_MOESM1_ESM.pdf-381-LOST_FROM_NORMAL
Caption: statistically significant increase of Myc in normal compared to tumour tissue (Supplementary file, Fig. **S1**)  Supplementary Information
Genes (25): ACTR3 ADGRE2 C1R C1S CCDC80 CD96 CNR1 EEIG2 GLIPR1 GNL3L IRF1 IRF8 KRT1 LBR LILRA4 LYZ MMP19 PARP9 PODNL1 PTPN1 REG3G SEC24D SLC2A3 SNAI1 THBS2

Column: 41598_2023_38681_MOESM1_ESM.pdf-381-DCLK1
Caption: statistically significant increase of Myc in normal compared to tumour tissue (Supplementary file, Fig. **S1**)  Supplementary Information
Genes (25): ARF6 CLDN6 DACT1 DLC1 DTX3L FSTL3 GDF5 INHBB ISG20 LHFPL2 MCEMP1 MEFV MMP25 OSMR RND1 SELL SHC1 SIGLEC5 SLC2A14 SPHK1 STEAP4 STK17B STX11 TICAM1 TP53BP2

Column: 41598_2023_38681_MOESM1_ESM.pdf-381-CCL2
Caption: statistically significant increase of Myc in normal compared to tumour tissue (Supplementary file, Fig. **S1**)  Supplementary Information
Genes (25): ADAMTS12 ADAMTS4 AHR BACH1 CD300LB CEMIP2 CHST11 COL1A2 FHL2 ICAM1 IL13RA1 KCTD10 KLF6 LILRA5 LMNB1 MYADM NINJ2 NLRP3 OPN1MW SERPINB9 STAT3 SVEP1 TNFRSF9 TRAT1 ZFP36

Column: 41598_2023_38681_MOESM1_ESM.pdf-381-IL1R1
Caption: statistically significant increase of Myc in normal compared to tumour tissue (Supplementary file, Fig. **S1**)  Supplementary Information
Genes (24): AXL CD69 CD93 CDC42EP1 CEMIP CHIC2 COL4A1 CSF2RB DCUN1D3 GZMH HIVEP1 IFI16 KBTBD2 NAMPT OLFML2B PALLD PIM2 RASSF2 SAMHD1 SECTM1 SMAP2 TNFAIP3 TSHZ3 ZCCHC12

Column: 41598_2023_38681_MOESM1_ESM.pdf-381-SOCS3
Caption: statistically significant increase of Myc in normal compared to tumour tissue (Supplementary file, Fig. **S1**)  Supplementary Information
Genes (26): ADAMTS1 ALDH1L2 C5AR1 CD28 CDC42SE1 CEBPB ELF1 ETS1 GZMB HAS2 HELB LAMA4 LILRB2 MCL1 NFATC2 PLEKHG1 PRXL2C RBMS1 S100A3 SELE SHISAL2A SLIT3 TDO2 TFE3 TXLNB WNT2B

Column: 41598_2023_38681_MOESM1_ESM.pdf-381-THBS1
Caption: statistically significant increase of Myc in normal compared to tumour tissue (Supplementary file, Fig. **S1**)  Supplementary Information
Genes (26): ADGRE3 AGFG1 AKAP12 BATF3 BCL3 CLCF1 CLEC12A CP CSF3 CTTNBP2NL CXCL8 DUSP10 HAPLN3 HP HRH1 IL7R LCP2 LIF PANX1 PODN PTPRE RASSF5 SPRY1 TDG TSHZ2 ULBP2

Column: 41598_2023_38681_MOESM1_ESM.pdf-381-PLEKHO2
Caption: statistically significant increase of Myc in normal compared to tumour tissue (Supplementary file, Fig. **S1**)  Supplementary Information
Genes (26): ADAMTS2 AQP9 ARID5B ARL4C CCDC141 CCL8 CSGALNACT2 CYRIA DPPA4 FFAR3 HAVCR1 LUM MAP7D3 MXD1 NABP1 OASL PLK3 PPP1R18 PYHIN1 RARA RELT RHOU SERPINB1 SLC26A2 SOX7 THEMIS2

Column: 41598_2023_38681_MOESM1_ESM.pdf-381-PLAUR
Caption: statistically significant increase of Myc in normal compared to tumour tissue (Supplementary file, Fig. **S1**)  Supplementary Information
Genes (25): AFAP1 AFF3 CNN2 COL16A1 COL3A1 EGR3 ETS2 FBN1 FGF7 GEM GPR183 GRAMD1A LILRA3 MAK MBNL1 PGM2 PRDM1 RGS1 RNASE2 SERPINB2 SERPINE1 SLAMF1 SLC9B2 THBD TNFRSF1A

Column: 41598_2023_38681_MOESM1_ESM.pdf-381-GBP1
Caption: statistically significant increase of Myc in normal compared to tumour tissue (Supplementary file, Fig. **S1**)  Supplementary Information
Genes (26): ACBD3 BAZ1A CD86 CGAS COL10A1 CSF1 DDX21 HIVEP3 ITK MAMLD1 MEX3C NAA15 NLRP12 NUMBL PIM1 POTEM PPP1R15A SAMD4A SERPINB8 SERPINH1 SLC2A10 SLFN11 SULT1C4 TCF4 TRIB1 ZYX

Column: 41598_2023_38681_MOESM1_ESM.pdf-381-IL24
Caption: statistically significant increase of Myc in normal compared to tumour tissue (Supplementary file, Fig. **S1**)  Supplementary Information
Genes (26): ADAM12 BCL2A1 CCL7 CD300E CEP170 CLEC5A CRACR2A DNAI3 DSE FFAR2 FOSB FSTL1 GPR171 IL6 INHBA KLF4 LPAR1 MMP2 NAV3 NCOA7 P2RY10 RAP2B SBNO2 TMEM217 TMEM71 ZNF474

Column: 41598_2023_38681_MOESM1_ESM.pdf-382-Unnamed_0
Caption: statistically significant increase of Myc in normal compared to tumour tissue (Supplementary file, Fig. **S1**)  Supplementary Information
Genes (26): ADAMDEC1 APOBEC3C ARFGAP3 BHLHE40 CD209 CFHR4 CIMAP1C CLEC4C CSRNP1 FKBP10 FPR3 GPA33 JUNB LACC1 LILRB3 LMCD1 NKAIN1 NPFFR2 PPRC1 PTPN22 RAB8B RFTN1 RNASE3 TCF7 ZBTB8A ZFAND4

Column: 41598_2023_38681_MOESM1_ESM.pdf-382-Unnamed_1
Caption: statistically significant increase of Myc in normal compared to tumour tissue (Supplementary file, Fig. **S1**)  Supplementary Information
Genes (27): ADGRG4 AEN ANTXR1 CBFB CD3G CD48 CD53 CHSY1 EPHA2 FOSL1 GUCY1A2 HECA ITGBL1 KLRB1 MFSD2B PDLIM1 RGS4 RIPOR2 SEMA3A SOX4 SPRY2 TEAD4 THEMIS TNC TNFSF13B TNFSF9 UBE2J1

Column: 41598_2023_38681_MOESM1_ESM.pdf-382-Unnamed_2
Caption: statistically significant increase of Myc in normal compared to tumour tissue (Supplementary file, Fig. **S1**)  Supplementary Information
Genes (25): ADGRG3 ASAP1 CDK2 CNN3 ELF3 FCGR1A GALNT5 GRIN2A HTR7 IL13 KIF18A MPEG1 NFKBIZ PDE4B PLAC8 RAET1L RASGEF1B RUNX2 SLAMF6 SP1 SPC25 TAGAP TLR8 WDR82 ZSWIM4

Column: 41598_2023_38681_MOESM1_ESM.pdf-382-Unnamed_3
Caption: statistically significant increase of Myc in normal compared to tumour tissue (Supplementary file, Fig. **S1**)  Supplementary Information
Genes (27): ADAMTS3 AFF2 ANXA1 APOBEC3F ART4 CDH11 CEACAM3 CXCR4 CXCR6 DDX5 DOCK2 EPB41L2 IL10RA JAK1 KLHL6 LILRB4 LY9 OGFRL1 PTPRC RGS18 RUNX1 RUNX3 S100Z SERTAD1 SIGLEC6 SOX9 TIMP2

Column: 41598_2023_38681_MOESM1_ESM.pdf-382-Unnamed_4
Caption: statistically significant increase of Myc in normal compared to tumour tissue (Supplementary file, Fig. **S1**)  Supplementary Information
Genes (25): CD247 CD300C CD8A CSF3R DCN FCGR3A FGR FMNL1 FYB1 GBP2 GPR65 GZMA LAMP3 LDLRAD3 LMNA NAALAD2 NALCN PTGIR RGS16 SACS SLC32A1 SRF STK4 TCL1A TUBA1A

Column: 41598_2023_38681_MOESM1_ESM.pdf-382-Unnamed_5
Caption: statistically significant increase of Myc in normal compared to tumour tissue (Supplementary file, Fig. **S1**)  Supplementary Information
Genes (27): ADAM19 AEBP1 B3GNT5 CCL5 CD300LF CD44 CDKN1A CFHR1 CFHR3 CFP CRISPLD2 DYRK2 ENAH FCMR GATA6 GZMK HAS1 HSF5 IGFLR1 IL4R ITGA4 RET RHPN2 SEMA7A TMEM119 TNFRSF1B ZFPM2

Column: 41598_2023_38681_MOESM1_ESM.pdf-382-Unnamed_6
Caption: statistically significant increase of Myc in normal compared to tumour tissue (Supplementary file, Fig. **S1**)  Supplementary Information
Genes (26): ABL2 ADA ANKRD50 APOBEC3B BTK CAMSAP1 CD84 CHRDL2 COL5A1 CRTAM FPR1 IL2RA IL7 ITGB1 LAPTM5 MACC1 MS4A7 NFE2 PLTP PRRX1 PXDC1 SH2B3 TIMP1 TRPC4 XCR1 ZFP36L2

Column: 41598_2023_38681_MOESM1_ESM.pdf-382-Unnamed_7
Caption: statistically significant increase of Myc in normal compared to tumour tissue (Supplementary file, Fig. **S1**)  Supplementary Information
Genes (24): ALAS1 ANKRD1 BEST1 CD163 CELF2 COL1A1 CRLF3 CST7 EMILIN2 FRMD6 HELZ2 IKZF3 KIR2DL3 KLRD1 PGM2L1 POU2F2 PRF1 RFX2 SELPLG SH2D1A SIRPB2 TEC TIGIT XYLT1

Column: 41598_2023_38681_MOESM1_ESM.pdf-382-Unnamed_8
Caption: statistically significant increase of Myc in normal compared to tumour tissue (Supplementary file, Fig. **S1**)  Supplementary Information
Genes (24): APOL6 C1orf198 CD302 CFH CREB5 CYBB DYRK3 FCN1 FUT4 LRG1 LRRC25 LURAP1L MICAL2 MUSK OMD OSM PADI1 RNF122 SLC25A53 SMARCA5 SMIM43 TULP3 VIM WDR44

Column: 41598_2023_38681_MOESM1_ESM.pdf-382-Unnamed_9
Caption: statistically significant increase of Myc in normal compared to tumour tissue (Supplementary file, Fig. **S1**)  Supplementary Information
Genes (26): AOAH ARL5B CD7 CD8B COL15A1 COL8A1 CPED1 CTSS ELK3 EVI2B FCGR2A GIT2 GNA13 HCK LCP1 NCF2 PCDHGC3 PEA15 PLEK SCIMP SH3PXD2B TAC1 TBX21 TEAD3 TNMD TREML2
